Gene lists read by software from the paper's tables and supplementary files (Rummagene). Names were converted to human gene symbols, whatever the organism studied; row order is not kept.

Genes (9): HDAC3, KMT2A, TMPRSS11D, EHMT1, EZH2, EP300, KDM5A, HDAC6, KDM6B
Column: SCI2020-8876265.nxml--Epigenetic_modifiers
Caption: genes on or off. Here, we conclude the regulation on DPSCs of histone modification (**Table 2**)  Histone modifications in DPSCsHistone methylationEZH2EHMT1MLLHistone demethylationKDM5AKDM6BHistone acetylationHATp300Histone deacetylationHDAC3HDAC6

Paper: PMC7603635
